Paper: PMC9692041
Source: Rummagene, which extracts columns of genes from supplementary tables. Genes are given as human symbols even where the study used another organism, and not in the table's order.

Column: mmc1.xlsx-LC-MS_analysis-Gene
Caption: Multimedia component 1
Genes (1621): SMARCD1 ADSS2 SNRPD2 ECT2 RSBN1L USP39 PRTFDC1 CKAP4 RBBP4 SLC25A3 SAP30 JAGN1 EIF1AX RPA1 TUBA1A AKAP9 MPG IFRD1 PFKM RDX THOC5 VIL1 STAU2 EIF6 CTCF PNISR NDUFA8 POP7 COIL HMGB3 TENT4B DRG1 MT-CO2 HNRNPUL2 PUS1 UQCRC1 NOP2 PRP4K PDIA5 MRPL57 KEAP1 BCAM SNRPD3 FEZ2 SRSF3 SRSF7 RTCB SDF4 ENO1 ETF1 COL14A1 FARSA SRPK2 EWSR1 AP3B1 SMARCA5 NDUFS8 DHX30 RBM5 YY1 CSNK2A1 AGO3 SLC25A4 LLPH ZNHIT3 RFC2 RAB14 DECR2 SKIC8 NOP56 DECR1 HNRNPDL RSBN1 RPS21 CSNK1D PLG SIN3A C8orf33 TRMT1 RPL18A NPM3 RRAS PPP1CB THOC1 MED1 EDF1 PGAM5 GEMIN4 TOR1B NDUFB10 IDH3B FREM2 POLR2H ISG20L2 ATP5MG MRPL28 ILF3 CSNK1G1 LYZ LENG8 RPN1 POLR1E EIF3D YTHDF2 RAB43 RAB8B GNE KRT15 ZGPAT NKTR RRP8 VPS52 CRNKL1 NHLRC2 EIF4A3 DNM1L NKIRAS1 BEND7 OTUD4 H1-3 GTF2F1 HSDL2 NCOA5 PIK3R4 EMC1 CALM2 CNOT8 SMARCA1 NPTN TUBB2B HSPB1 MECP2 RPL7A LBR SMARCE1 MRPL17 MCAT PNPT1 NKAP BPTF VDAC3 ATP5MK FN1 HUWE1 PTRH1 DICER1 BRIX1 HMGA1 BCAS2 EPS15 TOP1 EEF2 MIDEAS GPATCH8 GTF3C3 MARK2 MCRS1 CTPS1 ITIH3 MOV10 SAP18 PIGU DGCR8 CAAP1 RTL8C GOLGA8B ZNF800 TRAPPC5 UBE2NL LSM14B CHERP FGA SEC61A1 BUD31 EIF2S1 TSR1 GMPPB TFAM DOT1L RPL32 SUDS3 SBF1 P4HA1 MRPL55 RAB10 RBM28 AGK ZNF207 PFN1 RPS27L ABHD14B RAB18 COPG1 RPS11 CWF19L1 GRSF1 IGL TEX10 ACAD11 SDF2 PPP6C UBE2T ATP5PO NDUFS2 ZNF888 KIF1C LTV1 PRPF31 TGM2 DERL1 FAM3C TRMT61A SPTAN1 ARMC6 FBLN1 PUF60 FBL SNX1 PIMREG UPF1 RBM15 VRK2 TAF4 MCM10 SETX XRCC5 COBLL1 ZNF316 TJP1 HNRNPC RAE1 EIF4E2 CACTIN CAPRIN1 MAGI1 PINX1 ETFB PHGDH RPS26 ZFP14 NUSAP1 SRSF10 MCM4 EHHADH EDEM3 MTA1 DNAJA2 MRTO4 MRPL4 ZCCHC17 SSRP1 ITPA DPF2 SLC16A1 HEXB BCCIP SRP68 PTGES3 TCOF1 PCDHGB3 MAP1A PBRM1 PURA BUB1B RIC8A CLPX EIF2S2 RBM15B PYCR1 AFG2B RAI14 PSMD8 RBPMS SNRNP35 DAP3 ABCF3 PSMB3 CALR PURB YTHDF3 H2AX MRPS7 ZCCHC3 SLTM ACO1 PBXIP1 LONP2 KLF16 PSIP1 CRBN NTPCR MSI2 CNN2 PABPN1 MAP4 MRPL47 MRPS22 P4HA2 RPL27A MEAF6 PLD3 DYNLRB1 XPO7 KTN1 NKRF EIF4G1 NEMF MEX3C DKC1 WDR5 RPL21 POLR2B HNRNPH2 ICAM1 UQCR10 RAB2A EEF1E1 RBM27 MRPL39 GTF2E2 KARS1 RHOA ECHDC1 MYOF ZNF574 PDCD6 WDR6 ITCH EIF4H FTSJ3 CNP TARBP2 EIF5B RBM25 PHB1 CLK2 DNAJB6 SSBP1 POU3F4 PHF20L1 PLEC POLRMT DYNLL1 MRPL18 ERI1 FLOT1 IPO7 MOGS PRPS1 HSPA14 SLC25A20 DNAJC21 TMED3 DCTN4 ZC3HAV1 PSMC6 GPC3 SEC61B RAB1B AK6 ATP6V1G1 MTPAP DNAJC11 CTSC POLD1 TTK SCAF4 SCFD1 FANCD2 MRRF PSMD1 AFG3L2 KRTCAP2 DUSP11 DPP3 TRIM56 STRAP FAF2 XPO1 RHOT2 GNAI2 NOL11 EIF2AK2 TUBB3 BRD7 PLRG1 ADGRG6 ZCCHC9 PTBP3 COX7A2 MYO6 TRUB1 ESYT2 RPS25 RPL29 PRPF39 MTCL1 RECQL NAF1 ESF1 WAPL RPL36A HEATR3 U2AF2 IARS2 ITIH2 HECTD1 TPM3 ZNF444 PDCD11 SMARCA4 TRMT112 CAMK2B ATP5F1D MRPL15 LPCAT2 MRM3 PWP1 SPTY2D1 PEG10 TUBB6 COCH HDAC1 MED20 DDX1 OSTC TMEM70 GCLM PRKD1 SSB PA2G4 ZNF205 SRSF1 ERLIN1 SRRM1 MRPS26 CBX1 UMPS NOL6 SPCS3 PHF10 LRRC59 ZC3H14 ATP5F1B RPS14 MRPL35 SH3BGRL2 GTPBP1 SNRNP70 TASP1 PRPF40A RPL5 RPS13 IGF2BP2 MAGED2 EZH2 BAZ2A DNAJB9 EXOC4 LSM12 SPATS2L ELP3 DSP CUL4B ABCF2 EDC4 PSMC4 MAP3K20 ZNF593 HMGA2 TECR MRPS6 H3-3B TBCD NME1 PSMD3 TOX4 DMAP1 OSBPL3 GALNT1 DHCR7 RPS29 AK4 DDX23 ATAD3A RAB8A MRPS28 CWF19L2 DNM2 KRT10 HNRNPR PRC1 LIMS4 ISCA1 MRPL2 NAMPT SRSF4 LRRC47 MRPL22 NPEPPS SKIC3 HELZ2 RPL13 PKM ANXA2 SLC16A3 PPIL4 ABT1 TRA2A POLR1F RPL35A P4HB MCM7 UBAP2 NUP88 GBF1 HUS1 UTP18 DDB1 POLR1C SRPRA NUP62 SEC13 SF3B1 SPECC1L XRCC6 ZNF451 ILF2 RPL10L PPIH ATP6V1A VAV2 EIF2S3 RPL10A DDX20 YBX1 G3BP2 PARP1 STK26 VPS16 NXF1 CDK4 MSTO1 HNRNPM HPGD GTF2F2 GNL2 AP3S2 FEN1 RACK1 FECH MAST3 ATP5ME PRPF8 RPL24 TAF15 TFG MRPL38 TARDBP INTS3 GTF3C2 ZKSCAN8 PHAX FASN RC3H1 FGB NUP205 NUP133 EPB41L2 MUC5AC AFP MYO18A PNPLA6 KRT6A PDS5B PRDX4 MT-ATP6 RUVBL2 KRT9 FYTTD1 TOR4A SRRT MRPL46 CHTOP SSR4 KIF23 RPS27A RPS6 NCLN AP3D1 GFPT1 FAU SNRPD1 ERH MARCKSL1 HIC2 HSPA8 CYP20A1 PSMB5 NONO TIMM23B VIM COPE MAP2K2 PRKDC RBP4 LDHA PARP12 AHCTF1 NOL9 AGFG1 PON2 MYO1B FADS1 RPL10 PPFIA1 MRPS5 ZNF787 EIF5A ZCCHC7 GTPBP2 VEZF1 TYK2 RPL13A PDCD7 EIF2B1 EEF1B2 MTHFD1L STT3B RUVBL1 LYAR SELENOF UBA5 BCR HNRNPK GNL3L PSMC3 RRP9 SEL1L PRR11 SAFB2 SEC16A TEFM DUS2 TAF3 RIOK2 NELFE RPL35 LOXHD1 KRT2 RTN4 FOXRED1 IGF2BP3 KIFC1 FAM168A ASL RIOX2 RCN2 HSD17B11 CXXC1 PDXDC1 CNBP PRRC2C ACIN1 THBS1 NCBP2 YWHAZ DHX37 AKAP8 MRPS27 MED19 ZC3H13 NDUFA10 NIP7 MORC2 SNRNP40 MTIF3 RAC1 PNKP MRPS23 RPL39 PSMA6 MRPL32 RNPC3 HSP90AA1 MYL6B ISOC1 EEFSEC HBB GAPDH DDOST MYL12A MCCC1 MED30 NUBPL MSMO1 NDUFS1 HSPA5 HSPA9 PAK1IP1 MBNL1 VWA8 MRPS16 SMCHD1 ZNF281 SFSWAP WDR83 SRPRB REPIN1 AGPS PCK2 G3BP1 NCAPG LARS2 THOC2 CSDE1 ZC3HC1 MRPS33 PSMD12 RPL26L1 NMNAT1 PSMB1 SMARCB1 FMR1 ALDH3A2 APTX PECR CTPS2 LMNB2 STAT2 RPS6KA3 MSI1 GNAS TOP3B PLD1 RBM17 MPHOSPH10 ORMDL2 BHLHA15 TMEM126A RPS16 NOP58 NDUFA5 RPL19 PRPF38A DIP2B RPL3 ACACA ZNF660 NIPBL MRPS10 H1-1 MRPL9 DHX57 IPO9 MRPL33 RPL12 MRPL40 TCERG1 EME1 NUFIP2 TJP2 TMEM256 MRPS14 DHX15 AKAP13 ZNF273 PCSK9 FAM111A AARS1 IDH3A LIG3 DPM1 ERGIC3 TRIP12 FADS2 ECH1 RBM26 CHD4 SUPT4H1 PIGK MRPS15 MRPL19 SEC24C LSG1 STOM RBM22 ZNF48 IGHMBP2 FOXA2 MYL6 AARS2 NUP210 PACSIN3 PAX3 HADHB ATXN2L ITGA6 RBM8A UBR5 PAWR MYO5A MDK BUB3 SRSF8 NUDT16 AHSA1 TMED4 GABRE INO80C RBBP6 H4C13 ZMAT2 IGF2BP1 SART3 TIMM44 MTUS1 HNRNPH3 LARP1 ZNF512 PCNA RBM34 CTNND1 PI4K2B HNRNPLL RAB21 SMARCC2 SAE1 MSH2 SRSF11 SRP19 PAH THOC6 PRPSAP1 RPL22 PRKRIP1 KRT5 WBP11 KHDRBS1 SSR3 RPS12 DRG2 ESYT1 SELENOH DCAF7 PPP6R2 PKP4 C1orf174 SMN1 WDR62 YTHDC2 UBE2I RPSA PPP1R10 RPS3A HNRNPA2B1 PRKRA TRAP1 OXSR1 SNRPE NSA2 DNAJC2 KIFC3 ZNG1B DHX29 TUBB4B PICALM EXOSC8 NPM1 PCDHB1 CWC22 A1CF ZNF107 RPS2 SERBP1 IKBIP PCF11 RRP1 SP8 MAGT1 SENP1 MRPS11 CLTC SRP9 H1-5 MRPL49 RACGAP1 NUP93 EXOSC4 FKBP11 ZC3H15 MRPL37 ERCC3 CRELD1 TARS1 RPL27 TOP2B MCM8 CAD STAU1 TUBB CLINT1 SYNE1 EIF2A FLII RPL14 TK1 RSU1 SF3B2 POLR1B HNRNPU RPL18 LSM14A TSLIG3B NGLY1 POLR1A RPS23 AIMP1 TSFM WDR3 SULT2A1 CGN UNC45A WDR74 LRRFIP2 MKI67 MRPS18A DENND4C EEF1D SLC25A11 MITD1 COPZ1 RPS8 HNRNPA3 POLR1D SQSTM1 SEC22B CNOT12 GTPBP4 HP1BP3 NME4 DNAJC9 UIMC1 MRPL16 CEP170 LARP4 N4BP2 ZNF346 THYN1 ZMYND8 RAF1 SUCLG1 PPIB AIMP2 UTP3 RPL11 AFTPH ABCD1 ZBTB10 CBX4 CBR4 TMED9 RRP1B FAM120A DOCK7 TCF25 UBE4B CPSF2 RAB13 COPB1 LRPPRC ZBTB24 CTSA SAMHD1 ERLEC1 SNRPF ZBTB11 PROS1 LAS1L PSMD11 CBX3 GGCX TNRC6B KRT14 BTAF1 PIK3C2A NMT1 SUCLG2 TM9SF2 TP53 CKAP2L SLC25A1 TFIP11 RIOK1 EPRS1 XPC DYNLT1 ZCRB1 ERLIN2 DCD TAGLN2 RPS20 CPD PCBP1 POLE POGLUT1 TOP2A GTPBP10 RCC2 BCKDHB ZRSR2 NME3 RPS19 POFUT1 FAM32A ETFA MRPL48 ATP6AP2 RBM3 SMNDC1 SLBP RBMX2 AHCY GPATCH2 CPSF1 CCT2 EHMT1 COPA RPL28 MRPL44 STT3A RRS1 SRSF12 COMMD3-BMI1 RPS6KB2 LSM6 GCN1 ZCCHC4 DBN1 EXOSC10 CPSF4 PRDX6 PPT1 GATAD2A WDR82 ASTE1 SART1 RAB5A OCRL RPS10 UGGT1 PABPC4 PHLDB2 PDCD6IP MYH10 LRRC40 QRICH1 FRG1 APEX1 RALY FTSJ1 EPB41L3 MYEF2 ACOT8 NDUFB4 PLOD1 NEDD4L NFRKB DAD1 MRPL20 ZNF670 MTREX MCM3 TUBA4A YWHAQ MEPCE DNTTIP1 DHX36 ZFC3H1 U2AF1 HMGB2 MARCKS RAN LSM4 PHC3 UQCRC2 PGRMC1 DLG5 IGF2R SENP3 TUFM ITGAV RPS7 VAPB TAF6 ZNF629 CUL4A DARS1 PFKL H3-7 PPIG USO1 DYNC1LI1 RHEB SLC39A14 MTFP1 RC3H2 TBK1 TF RNPS1 SNTB1 PABPC1 NUDT21 MPRIP DNAJC10 MRPS31 MRPL10 C1orf35 RFC3 PDE4DIP FNDC3B ZNF445 NKIRAS2 TXN XAB2 AJUBA DNAJA1 SUGP2 SPOUT1 MYH9 TUBG1 PATZ1 PDHA1 MRPL24 UHRF1 RPLP1 PHLDA2 RPL34 SSR1 EMD CDC20 ANXA5 GCDH CBX8 FARSB TOR1A MANF LRP1 SMARCC1 TOE1 LPCAT3 SNRPB LARP4B UTP4 ATP6V1H PRPF38B DIDO1 RPL22L1 HACL2 RPS27 LIN28B TPM4 RRBP1 SRP14 RAB7A PRMT1 EEF1A2 QKI IRF3 RPS18 OAT NAT10 NSUN2 RAB5C PC NUMA1 PYM1 CPSF6 MYO1C PHF2 ATP1B1 ZC3H11A RHOC CUL1 RPL9 TMEM33 FGG NACA TXNDC9 KRT19 IQSEC1 NOM1 PPP6R3 EEF1A1 RPL31 DCTN1 HSD11B2 DHX9 ACLY USP40 GLUD1 STX18 STAT1 SKP1 TRIP13 IMP4 KDM1A PSPC1 HSD17B10 RPS28 ACADSB LPGAT1 TSLIG3C SCAMP3 RPS15 CGGBP1 LUC7L2 OBSL1 GAA SMARCAD1 TJP3 RAB3GAP1 MRPL13 POP4 NIFK RAD21 TCAF1 UQCRQ MRPL58 EXOSC3 SNRPC RPTOR HSP90B1 SIL1 PAXBP1 CBX2 TAF5L RNASEH1 GTF3C1 HNRNPH1 UBE2S SEC63 TMT1A MYO9B RPS19BP1 RAB6A RPL36 VPS33B HDLBP KIF5B EEF1G REXO4 EIF2B4 RPL7 SFXN1 DAZAP1 GIGYF2 SNRPA1 ZCCHC24 FXR1 ZNF326 MRM1 SRFBP1 RPL15 PDZD11 MRGBP MUS81 KIF21A CCT5 UGDH AS3MT LMO7 CLN8 ZNF668 ZNF93 CPSF7 NEFH SPTBN1 CDK11B MAP1B NCBP1 MRPL30 TRPT1 WIZ MAK16 RPP25L MYO1E SERPINA1 PSMD10 EXOSC6 RAB1A CHST13 DNMT1 PTBP1 SURF4 SNW1 TPP1 HDAC2 TRIP4 TMPO RPL38 EXOSC9 SPATS2 MRPS35 HMGN1 DHX35 MCM6 EXOSC2 HAUS6 NDUFA6 RPS4X KIN NOSTRIN TMED2 NAP1L1 EPHA2 FAM199X MFAP1 PPHLN1 CTBP1 IQGAP2 RPS24 POLR2A ARFGAP2 ATPAF2 KRR1 MBD3 MRPS12 WDR33 YBX3 HSPD1 YLPM1 RARS1 EBP PRDX1 RAB11B NDUFC2-KCTD14 FXR2 SRSF5 UBE3A PACS1 MORF4L1 EIF4E HNRNPA0 SCYL2 ELAVL1 TPI1 P3H1 GTF2I APOB EPB41L5 A2M TMA16 NID1 LUZP1 HTRA3 SEC62 RPL17-C18orf32 SAP30BP TBC1D15 HNRNPF NOP10 NHP2 RSRC2 PHF6 MSH6 SDHC NXT2 PTCD3 PSMB6 IQCE RAB3GAP2 TUT7 GPATCH2L NDUFA13 PRPF6 NUP107 LTF SRSF2 TMEM263 MYBBP1A OXR1 RFC1 NARS1 MGST1 KIF2A SLC7A5 TNPO3 F2 LUC7L MMS19 AFG2A H1-10 KNOP1 NOLC1 MTA2 PPP1CA LUC7L3 EPPK1 RPL30 EXOSC1 SUCLA2 MRPS2 SLK DHX16 PPIL1 CLTA RAB3C METAP2 USP36 RECQL4 KHSRP DNAJB12 IFT27 TPM2 MATR3 GZF1 NCBP3 STAT3 EBNA1BP2 COL2A1 ZCCHC8 MRPL50 FIP1L1 ALDH18A1 DEK MARK3 MRPL51 SMC4 STRBP TCP1 TAOK2 RSL1D1 PUM1 AGO2 ITGB1 RPL8 GAR1 RIOX1 IDH2 ZFP91 SRPK1 IMMT PDIA3 FIS1 NRP1 NUBP2 NSD2 CMSS1 CDKAL1 TTI1 ERAL1 POP1 ELP1 SRSF9 MAP7D1 RPLP2 MTDH NOMO1 SNRNP200 PRRC2B HMGCS1 NFX1 AKAP17A EFTUD2 TRMT6 EIF2B5 DIAPH1 NDUFS5 HSDL1 NOP16 NDUFS3 PLOD2 EIF3CL MYH14 VCP RPL26 CLIP2 ARPC1A GAS2L3 ZNF592 TBPL1 RPL23A PSMD14 RRP15 BAZ1A HNRNPD NUP98 SCYL1 TRMT10C GLG1 TSLIG3A RCC1L GNL3 HSD17B4 H1-0 VIRMA MRPL27 TMED1 VTN HECTD3 VDAC2 UBR4 TUBA1C UBAP2L RPL37A GADD45GIP1 FKBP3 CCDC59 RBM19 ABCF1 WIPF2 AP3M1 WFS1 BICRA AFDN DSTN UPF3B PRDX3 DNAJC13 AURKAIP1 PHB2 CLASP2 GOLGA2 CSTF3 LACTB MAT2A COXFA4 RPL7L1 UCK2 SNRNP27 VAPA B3GNT6 SMARCD2 RANBP2 RPL23 HARS2 ATXN10 NUCLEOLIN RAB5B MRPL41 TRIM71 ZNF689 FANCI CRIPT SNU13 RANGAP1 AHNAK APLP2 ZNF579 HSPH1 TICRR SLIRP RBMX MRPS9 NAXE H2BC11 RBM42 THRAP3 CLEC16A COX20 DNAJA3 POLD2 NRAS NDUFA7 HAX1 NSD3 HACD3 CLASRP KRT8 HNRNPA1 RPS3 U2SURP SON YTHDF1 CIRBP SMC1A GLYR1 HMGB1 MRPL14 SF1 USP10 PDAP1 ABCE1 DBR1 CLPB SNRNP48 MRPL54 PATL1 BCLAF1 RPS9 HSP90AB1 IWS1 TNS3 KPNA3 MAD2L1 RAP1B HABP4 SLC25A5 NUFIP1 PSMC2 ZNF24 KRT1 SNIP1 PKP2 PPAN-P2RY11 LCN1 MLEC MAZ BMS1 YTHDC1 RPS5 PRPF19 PSMF1 RFC4 TIMM50 GTF3C4 RBM14 MRPL23 DYNC1H1 LARP7
